Paper: PMC10234174
Gene lists read by software from the paper's tables and supplementary files (Rummagene). Names were converted to human gene symbols, whatever the organism studied; row order is not kept.

Column: CLT2-13-e12265-s009.docx-0-Gene
Caption: patients with asthma and 40 healthy individuals were enrolled in the study. Supplementary Figure **S1**  Supplementary Material  Click here for additional data file
Genes (7): IL7R, GAPDH, GATA3, KLRG1, ICOS, IL33, PTGDR2
